Source: Rummagene, which extracts columns of genes from supplementary tables. Genes are given as human symbols even where the study used another organism, and not in the table's order.

Genes (10): CPEB2, DTX3L, IFIT5, PARP12, PARP14, PRKCE, RIGI, RRAD, TNFSF10, TRIM14
Column: nihpp-rs3016327v1.pdf-69-TNFSF9

Genes (15): CDKN1A, GBP1, IFI44, IFIT2, IFIT3, KLHDC7B, LAMP3, LY6E, OAS3, OASL, PFKFB3, PLSCR1, RSAD2, SPATS2L, SPRY2
Column: nihpp-rs3016327v1.pdf-69-STAT1

Genes (13): BST2, CCL3L1, GOLPH3L, ICOSLG, IFI35, IFI6, IFIH1, IFIT1, IRF7, ISG15, NFKBIA, OAS2, SCO2
Column: nihpp-rs3016327v1.pdf-70-SERPINBCL2

Genes (29): ATF3, BCL2, BCL3, BIK, CDC20, CXCR4, FOS, FOSB, FOXM1, ICAM1, IFI6, IFIT1, IL10, JUNB, LAP3, LIG1, LMNB1, LY6E, LYN, MCL1, MKI67, MX1, NFKBID, NFKBIE, NR4A1, OAS3, TNFRSF18, TOX2, ZNF286A
Column: nihpp-rs3016327v1.pdf-87-CD19

Genes (15): AIFM1, BAD, BAK1, BIK, BNIP3, CASP3, CASP7, CYCS, DAXX, DFFA, FADD, FOXO3, HRK, HTRA2, PARP1
Column: nihpp-rs3016327v1.pdf-87-Unnamed_0

Paper: PMC10350208
